Paper: PMC11320340 (part 2 of 2)
Source: Rummagene, which extracts columns of genes from supplementary tables. Genes are given as human symbols even where the study used another organism, and not in the table's order.

Column: ACEL-23-e14199-s001.xlsx-Table_S9-Unnamed_1
Genes (1993): AAAS, AARSD1, ABCB7, ABCC5, ABHD14A, ABHD3, ABLIM2, ABR, ABRAXAS1, ACACA, ACAD9, ACAP1, ACO1, ACOT1, ACOT2, ACOT7, ACP4, ACP6, ACSL4, ACSS1, ACTA2, ACTG1, ACTN1, ACTN2, ACTR3, ACY1, ADA, ADAM19, ADAMTS1, ADAMTSL2, ADARB1, ADCK2, ADD3, ADI1, ADIRF, ADK, ADO, ADSL, AFAP1L1, AFF4, AFG3L2, AGA, AGAP4, AGPS, AHCYL1, AHNAK, AHR, AIDA, AIFM1, AIMP2, AIRE, AK1, AK2, AKAP1, AKAP7, AKR1B15, ALAD, ALB, ALDH2, ALDH6A1, ALDOA, ALDOC, ALG13, ALG3, ALKBH7, ALOX5AP, ALPK2, ALPP, AMACR, AMHR2, AMIGO1, ANAPC16, ANGEL2, ANGPT2, ANK1, ANKRD11, ANKRD26, ANKRD28, ANKRD30B, ANKRD44, ANKRD9, ANKS1A, ANKS1B, ANP32B, ANXA1, ANXA3, ANXA5, AP2A1, AP5M1, APEH, APEX2, APIP, APOE, APOL6, APOO, APTX, AQP1, AQP11, ARAF, ARFGAP1, ARHGDIA, ARHGEF12, ARHGEF2, ARL16, ARL2BP, ARL6IP5, ARMC8, ARNT2, ARPC1A, ARPC2, ARPC5, ARPC5L, ASB12, ASB13, ASB14, ASS1, ATAD1, ATF4, ATG12, ATG3, ATG4D, ATIC, ATP1A1, ATP1A2, ATP1B4, ATP2A1, ATP2A2, ATP2B2, ATP2C1, ATP5F1A, ATP5F1B, ATP5F1D, ATP5F1E, ATP5MC1, ATP5MC2, ATP5MC3, ATP5ME, ATP5MG, ATP5MJ, ATP5MK, ATP5PB, ATP5PD, ATP5PF, ATP5PO, ATP6V1D, ATP6V1E2, ATP6V1G1, ATP9A, ATPAF1, AUH, BAALC, BAD, BANP, BCAT2, BCL2, BCL2L1, BCOR, BEND5, BEND7, BEX2, BGN, BHLHE41, BIRC3, BLOC1S6, BLTP3B, BLVRA, BLZF1, BMS1, BNIP1, BNIP3L, BOD1, BOLA2, BOLA3, BPGM, BPNT2, BRD8, BRI3, BSCL2, BTBD8, C10orf71, C14orf132, C16orf86, C19orf12, C1QB, C1QBP, C1QC, C1S, C1orf122, C1orf21, C1orf35, C1orf54, C21orf58, C2orf68, C2orf69, C3orf18, C5orf24, C6orf136, C6orf62, C7orf25, C9orf85, CA3, CA4, CACNA2D1, CADM2, CALR, CAND2, CAP1, CAPS, CARD19, CARNS1, CASP2, CASP7, CASQ2, CBR1, CBX1, CBX4, CBX5, CBX7, CCAR2, CCBE1, CCDC125, CCDC14, CCDC141, CCDC167, CCDC25, CCDC28B, CCDC34, CCDC6, CCDC69, CCDC71, CCDC86, CCL2, CCM2, CCN1, CCN2, CCN5, CCNB1IP1, CCND1, CCNDBP1, CCNK, CCNYL1, CCR6, CCZ1B, CD14, CD1D, CD300LG, CD320, CD38, CD47, CD68, CD79A, CD99L2, CDAN1, CDC26, CDC42SE2, CDC5L, CDH2, CDH23, CDK11A, CDK5RAP1, CDK5RAP3, CDKL3, CDKN1A, CDKN1C, CDKN2B, CDO1, CEACAM1, CENATAC, CENPL, CENPT, CENPV, CEP112, CEP19, CEP295, CEP350, CEP63, CERS2, CERS6, CES2, CFAP298, CFAP418, CFAP61, CFAP70, CFAP74, CFL1, CFLAR, CGGBP1, CGRRF1, CHCHD10, CHCHD3, CHCHD4, CHCHD5, CHCHD7, CHMP5, CHRNA1, CHRNA5, CHSY1, CHSY3, CHUK, CIAO2A, CILP, CIMIP2B, CISD1, CITED2, CITED4, CKB, CKLF, CKMT2, CLCN3, CLEC11A, CLEC4A, CLIC5, CLIC6, CLINT1, CLK1, CLK4, CLP1, CLPX, CLSTN1, CLTA, CLYBL, CMAS, CMC2, CMKLR2, CMTM4, CMTR1, CNNM4, COA1, COA3, COA6, COA8, COBLL1, COG2, COG5, COG7, COL12A1, COL21A1, COL28A1, COL4A5, COL8A1, COLGALT2, COMMD10, COMMD6, COMMD7, COMMD8, COMMD9, COP1, COPB1, COPB2, COPS4, COPS5, COPS6, COQ10A, COQ3, COQ9, CORO6, COX10, COX14, COX16, COX4I1, COX5A, COX5B, COX6B1, COX6C, COX7A1, COX7A2, COX7C, COX8A, CPA3, CPNE1, CPSF2, CPTP, CPVL, CRADD, CRCP, CREB1, CRELD1, CRIM1, CRIP1, CRIP2, CRLS1, CRTC3, CRY2, CRYAB, CS, CSAD, CSF1R, CSF2RA, CSRNP2, CTCFL, CTDSP2, CTIF, CTNNBIP1, CTSB, CTSF, CTSG, CTSL, CTTN, CUEDC1, CUEDC2, CUL2, CWC27, CYB5D1, CYB5D2, CYB5R3, CYBRD1, CYC1, CYCS, CYP26B1, CYP27A1, CYP4X1, CYTH1, CYTH3, DAAM2, DACT1, DAPK2, DAPP1, DBNL, DCAF12, DCAF15, DCAF16, DCAF7, DCAKD, DCBLD1, DCLRE1C, DCN, DCTN2, DCUN1D5, DDIT4L, DDX1, DDX17, DDX24, DDX51, DECR1, DENND1B, DENND5A, DEPTOR, DERA, DERL1, DESI1, DESI2, DEXI, DGAT1, DHRS7C, DHX32, DHX9, DIMT1, DIP2B, DIP2C, DIPK1A, DISP1, DLAT, DLD, DLST, DMAC2, DMC1, DMD, DMPK, DMRT2, DNAJA3, DNAJB1, DNAJC1, DNAJC13, DNAJC18, DNAJC25, DNAJC28, DNAJC30, DNASE1L1, DNPH1, DONSON, DOP1A, DPH2, DPH3, DPP4, DPYSL3, DRAM2, DRD4, DTNBP1, DTWD2, DUS4L, DUSP19, DUSP26, DUSP3, DYM, DYNC1H1, DYNC1LI2, DYNC2I1, DYNLL1, DYNLL2, DYNLT1, E2F3, E2F6, EBAG9, EBF3, ECI1, ECM1, ECSIT, EDC3, EDF1, EEF2K, EFCAB7, EFEMP1, EFNA1, EGFLAM, EHBP1L1, EHD1, EID2B, EIF1AX, EIF2AK4, EIF2B1, EIF2S3, EIF3F, EIF3K, EIF3M, EIF4E2, EIF4E3, EIF4EBP2, EIF5, EIF6, ELN, ELOA, ELOB, ELOC, ELP6, EMC1, EMC2, EMC3, EMC6, EMC7, ENDOG, ENHO, ENO3, ENOX2, ENPP4, ENTREP3, EOGT, EOLA1, EP400, EPS15L1, ERAP2, ERGIC1, ERGIC3, ERI2, ERLEC1, ERO1B, ERP29, ESRRA, ESRRG, ESYT1, ETAA1, ETFDH, ETFRF1, ETV6, EVI5, EVL, EXD2, EXD3, EXO5, EXOSC2, EXOSC3, EXOSC7, EYA3, F11R, F13A1, F8A1, FAF1, FAHD2B, FAM107B, FAM171A1, FAM193A, FAM241B, FAM50A, FAM50B, FAM86B1, FAP, FARP1, FARS2, FARSB, FASTKD1, FASTKD4, FASTKD5, FBLN1, FBLN5, FBLN7, FBP2, FBRS, FBXO11, FBXO22, FBXO33, FBXO45, FBXO6, FBXW2, FBXW8, FCER1G, FCGR3A, FCHSD2, FDX2, FEZ2, FGGY, FHIP1B, FHL3, FIP1L1, FKBP14, FLAD1, FLRT2, FLRT3, FLYWCH2, FMC1, FNDC3A, FOLR2, FOXN2, FOXRED2, FRAT2, FRG1, FRMD6, FRMPD1, FST, FTH1, FUNDC1, FUNDC2, FZD5, FZD7, FZD8, FZD9, G6PC3, GABPB2, GADD45G, GADL1, GALNT11, GAPDH, GAS2, GAS7, GATAD2B, GATD3, GBP2, GCHFR, GCNT2, GCSH, GDI1, GDPD1, GFOD1, GGA3, GGNBP2, GHITM, GIT1, GJC1, GK5, GLCE, GLG1, GLRX, GLRX2, GLRX3, GMPS, GNAI1, GNAI2, GNAS, GNPDA2, GNRH1, GOLGA3, GOSR2, GOT1, GOT2, GPAM, GPC4, GPD1, GPHN, GPI, GPIHBP1, GPM6A, GPN2, GPS2, GRAMD2B, GREB1L, GREM1, GRHPR, GRIPAP1, GRPEL2, GRSF1, GSDMA, GSDMC, GSDME, GSS, GSTK1, GTF2IRD1, GTF2IRD2B, GUCA1B, GUCD1, GUF1, GXYLT1, GXYLT2, H1-2, H3-3A, H3-3B, H3C6, H3C7, HACD1, HACD4, HACL2, HAPSTR1, HAUS2, HBD, HCCS, HCFC1R1, HCN1, HDAC11, HDAC2, HDAC5, HDC, HDDC3, HDHD5, HEBP1, HECTD1, HECTD3, HECTD4, HEG1, HELZ, HERPUD2, HES1, HES6, HEXIM2, HEY2, HFM1, HIBADH, HIBCH, HIF1A, HIGD1B, HIKESHI, HILPDA, HINT2, HIVEP3, HJV, HK1, HLF, HLX, HMBS, HMGB1, HMGB2, HMGCS1, HMGN2, HNRNPA0, HNRNPA2B1, HNRNPC, HNRNPD, HNRNPH3, HNRNPK, HNRNPL, HNRNPM, HNRNPR, HOPX, HOXA4, HOXB2, HOXB4, HPGD, HPRT1, HPS6, HRAS, HS3ST5, HS6ST2, HSBP1, HSD11B1L, HSD17B7, HSD17B8, HSPA14, HSPA1A, HSPA2, HSPA9, HSPB1, HSPB6, HTRA1, HYAL1, HYCC2, HYPK, ICA1, ICA1L, ICAM3, IDH2, IDH3A, IDI2, IFNGR1, IFRD1, IFRD2, IFTAP, IGDCC4, IGIP, IGLL1, IL10, IL17D, IL18, IL32, ILF3, ILK, IMMT, INCA1, INF2, ING2, INIP, INPP1, INPP4B, INPP5B, INTS12, INTS2, INTS8, IPO9, IQGAP1, IRS2, IRX6, ISLR, ISOC2, ITGAV, IVNS1ABP, IWS1, JAK2, JAZF1, JHY, JMJD8, JTB, JUND, KANSL3, KAT6A, KAZALD1, KBTBD11, KBTBD12, KCNA7, KCNH6, KCNJ16, KCNJ2, KCNK3, KCNK6, KCNMA1, KCNMB4, KCNN2, KCNS3, KCNT1, KCTD13, KCTD21, KCTD3, KCTD8, KCTD9, KDM2B, KDM8, KGD4, KHDRBS1, KHDRBS3, KHNYN, KIAA0232, KIAA0408, KIAA1217, KIAA2013, KIF1C, KIF22, KIF25, KIR2DL5A, KIZ, KLF13, KLF5, KLHDC3, KLHL2, KLHL28, KLHL3, KLHL8, KMT2A, KMT2C, KMT5C, KNSTRN, KPNA4, KRT10, KRT31, KTN1, KYAT3, L2HGDH, LACTB, LAD1, LAMP1, LAMTOR1, LAMTOR5, LARP4B, LARS1, LBP, LCOR, LDAF1, LDHA, LEP, LEPR, LETMD1, LGALS1, LGALS3, LGI1, LGI4, LGMN, LGR5, LGTN, LHPP, LILRB1, LILRB3, LILRB5, LIME1, LIN52, LMF2, LMO1, LMOD1, LMOD2, LMOD3, LOC730098, LONP1, LONP2, LONRF1, LOXL4, LPIN1, LPP, LRG1, LRP1B, LRRC28, LRRC32, LRRC37B, LRRC3B, LRRC56, LRRC8D, LRRFIP1, LSM1, LSM10, LTBP2, LTO1, LUC7L3, LUM, LYPLA1, LYRM1, LYSET, LYST, LYVE1, MAB21L1, MACF1, MACIR, MACO1, MAF, MAFF, MAGED2, MAGEL2, MAGT1, MALSU1, MAN2A1, MAN2C1, MANSC1, MAP10, MAP2K6, MAP3K5, MAP3K7CL, MAP6D1, MAP7D1, MAPK6, MAPK8IP3, MAPKAP1, MAPKAPK3, MAPRE1, MAPRE2, MAPT, MARCHF3, MASP1, MAST4, MAX, MBIP, MBOAT1, MBTD1, MBTPS1, MCM3, MCM8, MCMDC2, MCRIP1, MCU, MCUR1, MDC1, MDH2, MDN1, ME3, MED15, MED20, MEOX1, METTL13, METTL21A, METTL23, METTL4, MFGE8, MFSD6, MGP, MIB2, MICOS13, MICU1, MID2, MIGA1, MIMS1, MINDY1, MINDY3, MIPEP, MKKS, MKLN1, MLEC, MMACHC, MMADHC, MOB1A, MOCS2, MORF4L1, MORN2, MPC1, MPHOSPH10, MPI, MPP1, MPPED2, MPZL2, MRAP2, MRE11, MRFAP1, MRI1, MRPL11, MRPL12, MRPL13, MRPL21, MRPL27, MRPL3, MRPL33, MRPL34, MRPL36, MRPL37, MRPL39, MRPL4, MRPL40, MRPL41, MRPS10, MRPS11, MRPS12, MRPS15, MRPS16, MRPS18A, MRPS18B, MRPS18C, MRPS24, MRPS27, MRPS30, MRPS31, MRPS33, MRPS5, MRTFB, MSANTD3, MSTN, MTA1, MTCL2, MTCP1, MTFP1, MTFR1L, MTHFD1, MTHFD2L, MTIF2, MTO1, MTOR, MTPAP, MTRF1, MTRF1L, MTSS1, MTX2, MUL1, MVB12A, MVP, MYBPC2, MYG1, MYH1, MYH7B, MYH8, MYL11, MYL2, MYL6B, MYLIP, MYLK2, MYLK3, MYLK4, MYO1C, MYO3B, MYOM1, MYORG, MYOZ1, MYOZ2, MYPOP, N4BP2, NAA16, NAA60, NAMPT, NANOS1, NAP1L4, NAPG, NARS1, NBAS, NBPF10, NBPF11, NBPF3, NCAN, NCAPH2, NCBP1, NCKAP1, NDEL1, NDFIP2, NDN, NDRG4, NDUFA10, NDUFA11, NDUFA12, NDUFA2, NDUFA6, NDUFA8, NDUFA9, NDUFAF2, NDUFAF4, NDUFAF5, NDUFAF7, NDUFB10, NDUFB11, NDUFB4, NDUFB5, NDUFB7, NDUFB8, NDUFS2, NDUFS3, NDUFS5, NDUFS8, NDUFV2, NDUFV3, NEDD1, NEDD4, NENF, NES, NFATC2IP, NFE2L2, NFIC, NFIL3, NFX1, NGLY1, NHSL3, NICN1, NIPA2, NISCH, NIT2, NLRP8, NME2, NME6, NMNAT1, NMNAT3, NMT2, NNMT, NNT, NOA1, NOL8, NOP16, NOP56, NOPCHAP1, NOSIP, NOXA1, NPHP1, NPHP3, NR2F2, NR2F6, NR4A2, NRG4, NRIP1, NSMAF, NSMCE1, NSMCE2, NT5C2, NT5DC3, NT5M, NTAN1, NTMT1, NTMT2, NTPCR, NUBPL, NUCKS1, NUCLEOLIN, NUDT22, NUDT6, NUDT7, NUDT9, NUMA1, NUP155, NUP35, NUP42, NUP43, NUP85, NXPE3, OAT, OAZ2, OCIAD1, OGFRL1, OLA1, OMA1, OPN3, ORAI1, ORC6, OSBP, OSBP2, OSBPL2, OSGIN1, OSGIN2, OSTC, OTUD1, OTUD7B, OXA1L, OXCT1, OXR1, OXTR, P2RY1, P4HA1, PA2G4, PABPC4, PACSIN2, PAFAH1B1, PAGE4, PAM, PAQR4, PARD3, PARD6A, PARK7, PARN, PARP1, PARP2, PARP3, PATE2, PCBD1, PCCA, PCCB, PCDHB9, PCID2, PCNA, PCNT, PCNX1, PCYOX1, PCYT2, PDCD2, PDCD4, PDE4B, PDE4C, PDE5A, PDE7B, PDGFC, PDHA1, PDHB, PDHX, PDIK1L, PDK2, PDLIM1, PDLIM7, PDP1, PDSS1, PDSS2, PDXDC1, PEA15, PEBP1, PEDS1, PER2, PERM1, PFKFB1, PFKFB2, PFKM, PFN2, PGAM2, PGAM4, PGD, PGK1, PGLYRP4, PGM1, PGM2L1, PHACTR2, PHB1, PHB2, PHF12, PHIP, PHKA1, PHKB, PIAS2, PIGW, PIK3C2B, PIK3CB, PIK3R2, PIP4K2B, PKD1, PKM, PLA2G4B, PLAAT1, PLAAT3, PLAG1, PLCD1, PLCL1, PLPBP, PLPP7, PLSCR3, PLXNB2, PM20D2, PMM2, PMPCB, PNMA8A, PNN, PNPLA8, PNPT1, PNRC2, POFUT1, POGLUT3, POLA1, POLD1, POLD4, POLDIP2, POLQ, POLR2F, POLR2J2, POLR2J3, POLR3E, POMP, PPARGC1A, PPDPFL, PPIAL4A, PPIC, PPM1G, PPM1J, PPM1K, PPP1CA, PPP1CC, PPP1R10, PPP1R12A, PPP1R14B, PPP1R14C, PPP1R16B, PPP1R18, PPP1R3A, PPP1R3C, PPP1R3D, PPP2CA, PPP2R2D, PPP2R3C, PPP3R1, PPP6C, PPTC7, PRADC1, PRAG1, PRDX2, PRDX5, PREP, PRF1, PRG4, PRKAA1, PRKAG1, PRKAG3, PRKAR2A, PRKN, PRMT3, PRNP, PRODH, PRPF19, PRPF3, PRPSAP1, PRRC2B, PRRC2C, PRRG4, PRRX1, PRTG, PRXL2A, PSEN2, PSMA1, PSMB10, PSMB5, PSMB6, PSMB7, PSMD11, PSMD12, PSMD2, PSMD6, PSMD7, PSMD8, PSME4, PSMG1, PSTPIP2, PTGES2, PTGR1, PTGR2, PTMA, PTPN3, PTPN4, PTRH2, PTRHD1, PTS, PUDP, PUF60, PUM3, PUS7, PVR, PWWP3B, PYCARD, PYCR2, PYGM, QDPR, QRFPR, QSOX1, QTMAN, QTRT2, RAB11A, RAB23, RAB3GAP1, RAB3GAP2, RAB5IF, RAB7A, RAB8B, RABEP1, RABGGTB, RAD51, RAD51C, RADX, RALA, RALB, RALGAPA1, RALY, RAPGEF6, RASD1, RASL10A, RASSF4, RASSF6, RAVER2, RAX2, RBBP4, RBBP5, RBBP7, RBL2, RBM17, RBM18, RBM20, RBM23, RBM25, RBM26, RBM3, RBM41, RBM47, RBMX2, RCL1, RCN3, RDH5, RECQL, RELB, RERE, REV1, REXO4, RFC1, RFFL, RFTN1, RFX5, RGN, RHBDL2, RHOD, RILP, RING1, RIPOR2, RMP64, RNASE1, RNF10, RNF113A, RNF115, RNF121, RNF123, RNF126, RNF135, RNF141, RNF144A, RNF145, RNF213, RNF41, RNF5, RNF6, RNFT1, RNLS, ROCK2, RPA1, RPF2, RPL22, RPL26, RPL27, RPL27A, RPL28, RPL37, RPL7L1, RPN2, RPP14, RPP25L, RPRD1A, RPRD2, RPRML, RPS12, RPS15A, RPS16, RPS2, RPS27L, RPS29, RPS3, RPS6KA5, RPS6KB2, RPSA, RPUSD2, RRAGD, RRM1, RSRP1, RTKN, RTN3, RTN4IP1, RTTN, RUFY3, RWDD1, RWDD4, RXRG, RXYLT1, RYR3, SACS, SALL2, SAMD4B, SAMM50, SAP18, SAR1A, SARNP, SARS2, SASS6, SAT1, SC5D, SCN2B, SCN4B, SCN7A, SCRT1, SCUBE2, SCX, SCYL2, SDC4, SDCBP, SDHAF2, SDHAF3, SDHB, SDHC, SEC14L1, SEC23IP, SEC24C, SEC31A, SELENOM, SELENOW, SEMA6A, SEPHS2, SEPTIN5, SERF2, SERPINA5, SERPINB6, SERPINE2, SERPINI1, SERTAD4, SETD3, SETDB2, SETX, SF3B2, SFRP1, SFRP2, SFXN4, SH3BGRL3, SH3PXD2A, SH3RF3, SHCBP1, SHISA2, SHROOM4, SIRPA, SIRT4, SIT1, SKAP2, SLC12A4, SLC16A12, SLC16A3, SLC16A5, SLC18B1, SLC20A1, SLC22A4, SLC23A1, SLC25A11, SLC25A12, SLC25A15, SLC25A19, SLC25A25, SLC25A26, SLC25A3, SLC25A30, SLC25A37, SLC25A4, SLC25A44, SLC25A46, SLC25A51, SLC26A6, SLC27A5, SLC29A4, SLC2A11, SLC2A6, SLC30A7, SLC31A1, SLC31A2, SLC35E1, SLC35E3, SLC35G6, SLC37A4, SLC38A2, SLC39A3, SLC39A9, SLC44A2, SLC44A4, SLC49A4, SLC4A4, SLC4A5, SLC7A6, SLC9A4, SLC9A7, SLC9D1, SLF1, SLIT2, SLITRK4, SMAD3, SMAP1, SMARCA1, SMARCA5, SMG1, SMIM11, SMOC2, SMS, SMTNL2, SNAPC1, SNCA, SNF8, SNRNP25, SNRNP40, SNRNP70, SNTB1, SNX20, SNX21, SNX31, SOBP, SOCS2, SON, SORBS1, SORBS2, SORT1, SOX15, SP110, SP4, SPAG16, SPATS2, SPC25, SPCS1, SPDL1, SPG11, SPG21, SPNS1, SPOCK1, SPOCK2, SPTBN2, SPTLC1, SQOR, SRL, SRPRA, SRPRB, SRRD, SRRM2, SRSF10, SRSF2, SRSF6, SRSF7, SRSF8, SS18L1, SSB, SSNA1, ST3GAL3, ST3GAL5, ST6GALNAC2, ST8SIA5, STAB1, STAG2, STAMBP, STARD8, STAT3, STBD1, STEAP3, STH, STIMATE, STING1, STK11, STK24, STK25, STK40, STN1, STOML2, STRADB, STRIP2, STXBP3, SUCLG1, SUGCT, SULT1A1, SUPV3L1, SYAP1, SYNGR1, SYPL2, SYT7, SZRD1, TAB1, TACO1, TALDO1, TAMM41, TANGO6, TATDN2, TATDN3, TBC1D32, TCAF1, TCEAL3, TCEAL7, TCF15, TCF3, TDP1, TDRD1, TECPR1, TECR, TECRL, TENT5A, TERF1, TERF2, TEX264, TFIP11, TGDS, TGFB3, TGFBR3, THEM6, THOC5, THRAP3, THYN1, TIAM2, TIGD5, TIMCC, TIMM17A, TIMM21, TIMM23, TIMM23B, TIMMDC1, TIMP1, TIPRL, TJP2, TLCD3B, TM2D3, TM4SF1, TM4SF18, TM7SF3, TMED1, TMED2, TMEM106A, TMEM11, TMEM117, TMEM119, TMEM131, TMEM141, TMEM143, TMEM147, TMEM14B, TMEM150A, TMEM158, TMEM164, TMEM167A, TMEM177, TMEM185B, TMEM201, TMEM233, TMEM245, TMEM258, TMEM266, TMEM267, TMEM268, TMEM43, TMEM50B, TMEM9, TMEM9B, TMOD1, TMT1A, TMTC1, TMTC4, TNFRSF10B, TNFSF14, TNFSF15, TNNC1, TNNC2, TNNI2, TNNT1, TNNT2, TNPO1, TNPO2, TOGARAM2, TOMM22, TOMM40L, TOMM5, TP53I13, TP53I3, TPI1, TPM3, TPMT, TPPP3, TPRKB, TPSAB1, TPSB2, TPST2, TRAK2, TRAPPC13, TREML1, TRIM13, TRIM37, TRIM38, TRIM58, TRMT11, TRMT112, TRMT2A, TRMT5, TRNT1, TRPC4AP, TRPT1, TSC22D1, TSC22D3, TSLIG2, TSPAN33, TSPAN7, TSPYL1, TTC1, TTC14, TTC17, TTC4, TTL, TUBA1A, TUBA1C, TUBA3D, TUBA8, TUBB2A, TUBB2B, TUBE1, TUBG1, TUBGCP6, TULP4, TUSC1, U2AF2, U2SURP, UBALD2, UBE2D4, UBE2H, UBE2M, UBE2N, UBE2T, UBE2Z, UBIAD1, UBL4A, UBN2, UBR2, UBR5, UBXN1, UCHL3, UCHL5, UCP2, UCP3, UNC13C, UPF3A, UPK3BL1, UQCR10, UQCRB, UQCRC1, UQCRFS1, UQCRH, UQCRQ, URGCP, UROS, USHBP1, USO1, USP11, USP15, USP24, USP36, USP47, USP48, USP49, USP5, USP54, USP6, UTP4, UXT, VAMP3, VAPA, VASH1, VASN, VEGFA, VEGFB, VGLL3, VLDLR, VMP1, VN1R1, VPS26C, VPS29, VPS33A, VPS37B, VPS45, VWA3B, WASF3, WASHC4, WBP2, WDR12, WDR13, WDR41, WDR46, WDR77, WDR83, WIPI1, WNK1, WSB1, WSCD1, WWC3, WWP1, XPC, XPNPEP1, XPNPEP3, XPO4, XTBD1, YAP1, YBX1, YIPF6, YRDC, YTHDC1, YWHAQ, YWHAZ, ZBTB4, ZC2HC1C, ZC3H3, ZC3H7A, ZC3H8, ZCCHC14, ZDHHC1, ZDHHC16, ZDHHC5, ZDHHC7, ZDHHC9, ZFHX3, ZFP36L1, ZFPM1, ZFYVE19, ZHX3, ZMAT3, ZMIZ1, ZMYND8, ZNF10, ZNF14, ZNF148, ZNF195, ZNF207, ZNF223, ZNF248, ZNF274, ZNF281, ZNF285, ZNF32, ZNF358, ZNF385B, ZNF395, ZNF404, ZNF415, ZNF426, ZNF428, ZNF430, ZNF438, ZNF483, ZNF486, ZNF513, ZNF518B, ZNF541, ZNF549, ZNF550, ZNF559, ZNF562, ZNF577, ZNF586, ZNF652, ZNF667, ZNF669, ZNF672, ZNF674, ZNF681, ZNF682, ZNF69, ZNF738, ZNF76, ZNF786, ZNF839, ZNF860, ZSCAN18, ZSCAN21, ZSWIM1, ZSWIM8, ZYG11B, ZZEF1
